Paper: PMC9170272
Gene lists read by software from the paper's tables and supplementary files (Rummagene). Names were converted to human gene symbols, whatever the organism studied; row order is not kept.

Column: fpsyg-13-903227.nxml--Dyad_A_Psychoanalysis
Genes (18): PLAC8, CD27, ANKRD11, CD6, C9, CD2, C2, CD4, CD1A, C7, C4A, C6, C5, C12orf57, C3, SLC25A5, BBS9, SUPT20H
